Paper: PMC9205223
Gene lists read by software from the paper's tables and supplementary files (Rummagene). Names were converted to human gene symbols, whatever the organism studied; row order is not kept.

Column: Table_1.xlsx-Sheet1-Unnamed_6
Caption: were evaluated by the 2−ΔΔCq method, and the internal normalization control is GAPDH ( **Supplementary Table S1**)  Click here for additional data file
Genes (8): FN1 GAPDH IL6 ILK ITGB1 KDR SPARC TGFB1
